Source: Rummagene, which extracts columns of genes from supplementary tables. Genes are given as human symbols even where the study used another organism, and not in the table's order.

Genes (2304): AAAS, AACS, AARS1, AATF, ABCC1, ABCC3, ABCD3, ABCE1, ABCF1, ABCF2, ABCF3, ABHD11, ABHD14B, ABHD6, ABI1, ABLIM1, ACAA2, ACACA, ACAD8, ACAD9, ACADL, ACADM, ACADS, ACADSB, ACADVL, ACAT1, ACAT2, ACBD3, ACO1, ACO2, ACOT13, ACOT7, ACOT8, ACOT9, ACOX1, ACOX2, ACOX3, ACSF2, ACSL1, ACSL3, ACSL4, ACSL5, ACSM3, ACSS1, ACSS2, ACTC1, ACTL6A, ACTN4, ACTR1A, ACTR2, ACTR3, ACYP1, ADAM10, ADAM17, ADAM9, ADD1, ADD3, ADGRE5, ADH5, ADI1, ADNP, ADPGK, ADRM1, ADSL, ADSS2, AFG3L2, AGFG1, AGPS, AGR2, AGRN, AHCTF1, AHCYL1, AHCYL2, AHSA1, AIFM1, AIMP1, AIP, AK2, AK3, AK4, AKAP1, AKAP8, AKR1A1, AKR7A2, ALAD, ALCAM, ALDH16A1, ALDH18A1, ALDH1L2, ALDH2, ALDH3A2, ALDH4A1, ALDH5A1, ALDH6A1, ALDH9A1, ALDOC, ALG2, ALKBH5, ALYREF, ANAPC1, ANAPC4, ANKFY1, ANKRD17, ANO6, ANP32A, ANP32B, ANP32E, ANXA1, ANXA11, ANXA13, ANXA2, ANXA3, ANXA4, ANXA5, ANXA7, AP1B1, AP1G1, AP1M1, AP1S1, AP2A1, AP2A2, AP2B1, AP2M1, AP3B1, AP3D1, APEH, APEX1, API5, APOOL, APPL2, APRT, AQR, ARCN1, ARF4, ARF6, ARFGAP1, ARFGAP2, ARFGAP3, ARFGEF1, ARFGEF2, ARFIP2, ARHGAP1, ARHGAP18, ARHGAP27, ARHGDIA, ARHGEF1, ARHGEF16, ARHGEF2, ARID1A, ARIH1, ARL6IP5, ARL8B, ARMC8, ARPC1B, ARPC2, ARPC3, ARPC4, ARPC5, ARPC5L, ARPIN, ARSB, ASAH1, ASCC3, ASH2L, ASNS, ASPH, ASPSCR1, ATAD1, ATG3, ATG7, ATL2, ATL3, ATOX1, ATP1A1, ATP1B1, ATP1B3, ATP2A2, ATP2B1, ATP5F1A, ATP5F1B, ATP5F1D, ATP5F1E, ATP5IF1, ATP5ME, ATP5MF, ATP5MJ, ATP5MK, ATP5PB, ATP5PD, ATP5PF, ATP5PO, ATP6AP2, ATP6V0A1, ATP6V0D1, ATP6V1A, ATP6V1B2, ATP6V1C1, ATP6V1D, ATP6V1E1, ATP6V1F, ATP6V1G1, ATP6V1H, ATRX, ATXN10, ATXN2, AUH, AVIL, B2M, B4GALNT2, BAG2, BAG6, BAIAP2L1, BAZ1A, BAZ1B, BCAM, BCAP31, BCAS2, BCKDHA, BCKDHB, BCKDK, BCL2L1, BCL2L14, BDH1, BIN1, BIRC6, BLVRA, BOLA1, BPHL, BPNT1, BRD2, BRD3, BRIX1, BRK1, BSG, BSPRY, BTF3, BUB3, BUD31, BYSL, BZW1, BZW2, C1GALT1, C1orf116, CA2, CA5B, CA8, CA9, CAB39, CACYBP, CADM1, CALR, CALU, CAND1, CANT1, CANX, CAP1, CAPG, CAPN1, CAPN5, CAPNS1, CAPRIN1, CAPZA1, CAPZA2, CARS1, CASK, CASP3, CASP8, CAT, CAVIN1, CAVIN2, CBR1, CBR3, CBR4, CBX1, CBX5, CC2D1A, CC2D1B, CCAR1, CCAR2, CCDC124, CCDC22, CCDC47, CCDC9, CCN2, CCT2, CCT5, CCT8, CD14, CD2AP, CD38, CD44, CD9, CDA, CDC16, CDC37, CDC40, CDC42, CDC42BPB, CDC5L, CDC73, CDCP1, CDH1, CDH13, CDH17, CDK1, CDK5RAP3, CDK6, CDK9, CDKN2A, CDV3, CEBPZ, CELF1, CENPV, CEP55, CETN2, CFDP1, CFL1, CFL2, CGGBP1, CGNL1, CHAMP1, CHCHD1, CHCHD2, CHD4, CHDH, CHERP, CHID1, CHKA, CHMP1A, CHMP2A, CHMP4B, CHMP5, CHP1, CHTOP, CISD1, CISD2, CKAP5, CLCA1, CLDN3, CLDN7, CLIC1, CLIC4, CLIP1, CLNS1A, CLPB, CLPP, CLPX, CLTA, CLTB, CLTC, CLU, CLUH, CLYBL, CMAS, CMPK1, CMTR1, CNBP, CNDP2, CNN2, CNN3, CNNM4, CNOT1, CNOT12, CNP, CNPY2, CNPY3, COA3, COA7, COASY, COBLL1, COG1, COG4, COG5, COG6, COG7, COL18A1, COLGALT1, COMMD3, COMT, COPA, COPB1, COPB2, COPE, COPG1, COPG2, COPS2, COPS5, COPS7A, COPS8, COPZ1, COQ5, CORO1B, CORO1C, CORO2A, CORO7, COTL1, COX20, COX4I1, COX5A, COX5B, COX6B1, COX6C, COX7A2, COX7C, COXFA4, COXFA4L3, CPD, CPNE1, CPNE3, CPOX, CPSF1, CPSF2, CPSF3, CPSF6, CPSF7, CPT2, CRELD2, CRK, CRKL, CRNKL1, CROT, CRYL1, CS, CSDE1, CSE1L, CSK, CSNK1D, CSNK2A1, CSNK2A2, CSNK2B, CSRP2, CSTF1, CSTF2, CSTF3, CTBP1, CTBP2, CTCF, CTDSPL2, CTH, CTNNA1, CTNNB1, CTNNBL1, CTR9, CTSA, CTSB, CTSC, CTSD, CTSH, CTSL, CTSZ, CUL1, CUL2, CUL3, CUL4A, CUL4B, CUTA, CWC15, CWC22, CXADR, CYB5A, CYB5B, CYB5R3, CYC1, CYCS, CYFIP1, CYP51A1, DAP3, DARS1, DAXX, DAZAP1, DBI, DBNL, DBT, DCAF13, DCAF7, DCAF8, DCPS, DCTN2, DCTN3, DCTN4, DCUN1D1, DDB1, DDI2, DDOST, DDRGK1, DDT, DDX1, DDX17, DDX18, DDX19A, DDX20, DDX21, DDX24, DDX27, DDX39B, DDX3X, DDX41, DDX42, DDX46, DDX47, DDX5, DDX50, DDX54, DDX56, DDX6, DECR1, DECR2, DEGS1, DEK, DENND4C, DENR, DEPTOR, DHODH, DHRS1, DHRS4, DHX15, DHX29, DHX30, DHX32, DHX36, DIMT1, DLAT, DLD, DLG1, DLST, DMAC2L, DMBT1, DNAAF10, DNAJA1, DNAJA2, DNAJA3, DNAJB1, DNAJC10, DNAJC19, DNAJC2, DNAJC3, DNAJC7, DNAJC8, DNAJC9, DNM1L, DNMT1, DNPEP, DNTTIP2, DOCK1, DOCK5, DOCK7, DOHH, DPF2, DPM1, DPP3, DPP7, DPY30, DPYSL2, DRG1, DRG2, DSC2, DSG2, DSP, DSTN, DTYMK, DUOXA2, DUS3L, DYNC1H1, DYNC1I2, DYNC1LI1, DYNC1LI2, DYNLL2, DYNLRB1, DYNLT1, EBNA1BP2, ECH1, ECHDC1, ECHDC2, ECHS1, ECI1, ECI2, ECPAS, ECSIT, EDF1, EEA1, EED, EFEMP1, EFHD2, EFNB1, EFTUD2, EGFR, EHD1, EHD4, EHHADH, EHMT2, EIF2A, EIF2AK2, EIF2B1, EIF2B4, EIF2S1, EIF2S2, EIF3A, EIF3B, EIF3C, EIF3D, EIF3E, EIF3F, EIF3G, EIF3H, EIF3I, EIF3K, EIF3L, EIF3M, EIF4A1, EIF4A2, EIF4A3, EIF4B, EIF4E, EIF4H, EIF5, EIF5A, EIF5B, EIF6, ELAC2, ELAVL1, ELMO3, ELOB, ELOC, ELP1, ELP2, ELP3, EMC2, EMC8, EMD, EMG1, EML1, EML3, EML4, ENDOD1, ENDOG, ENOPH1, ENPP1, ENPP5, ENTPD2, ENTPD5, EPB41L5, EPCAM, EPHA2, EPHB2, EPHX1, EPHX2, EPN2, EPN3, EPPK1, EPS15, EPS15L1, EPS8, EPS8L2, EPS8L3, ERAP1, ERBIN, ERGIC1, ERH, ERLEC1, ERLIN2, ERMP1, ERO1A, ERP29, ERP44, ESD, ESF1, ESRP1, ESRP2, ESYT1, ESYT2, ETF1, ETFA, ETFB, ETFDH, ETHE1, EVPL, EWSR1, EXOC1, EXOC3, EXOC5, EXOC8, EXOSC1, EXOSC10, EXOSC5, EZR, F11R, F3, FABP5, FAF1, FAF2, FAM114A2, FAM120A, FAM177A1, FAM20B, FAM234A, FAM50A, FAM91A1, FARP1, FARS2, FARSA, FASN, FASTKD4, FAU, FBL, FBXO22, FCHO2, FDFT1, FDPS, FDX1, FECH, FEN1, FERMT1, FGD4, FH, FHL2, FHL3, FIP1L1, FKBP1A, FKBP2, FKBP3, FKBP4, FKBP5, FKBP8, FKBP9, FLII, FLNA, FLNB, FMNL2, FNBP1L, FNTA, FOXK1, FRG1, FRK, FRMD8, FTH1, FTL, FTSJ3, FUBP1, FUCA1, FUS, FUT8, FXR1, G3BP1, G3BP2, GAA, GABARAPL2, GADD45GIP1, GAK, GALK1, GALK2, GALNT2, GALNT3, GALNT4, GALNT7, GANAB, GAPVD1, GAR1, GART, GATAD2B, GATM, GBA1, GCC2, GCDH, GCLC, GCLM, GCNT3, GDA, GDI1, GDI2, GDPD1, GEMIN5, GET3, GFER, GFM1, GFM2, GFPT1, GFUS, GGH, GIGYF2, GIPC1, GIPC2, GLA, GLB1, GLG1, GLO1, GLOD4, GLRX2, GLRX3, GLRX5, GLS, GLYR1, GM2A, GMDS, GMFB, GMPPA, GMPPB, GMPR2, GMPS, GNA11, GNA13, GNAI2, GNAI3, GNAQ, GNB1, GNB2, GNE, GNG12, GNG5, GNL1, GNL2, GNL3, GNS, GOLGA1, GOLGA2, GOLGA3, GOLGA4, GOLIM4, GOLM1, GOLPH3, GOLPH3L, GOPC, GORASP2, GOSR1, GOT1, GOT2, GPA33, GPD1, GPI, GPRC5A, GPS1, GPX1, GPX2, GPX4, GRB2, GRB7, GRK2, GRN, GRPEL1, GRPEL2, GRSF1, GRWD1, GSDMD, GSPT1, GSR, GSS, GSTA3, GSTA4, GSTM1, GSTM5, GSTO1, GSTP1, GSTT1, GSTT2, GTF2E1, GTF2F1, GTF2F2, GTF2I, GTF3C1, GTF3C5, GTPBP1, GTPBP4, GUSB, GYS1, H1-0, H6PD, HADH, HADHA, HADHB, HAGH, HARS1, HARS2, HAT1, HAX1, HCCS, HCFC1, HDAC1, HDAC2, HDDC2, HDHD2, HDLBP, HECTD1, HELLS, HELZ2, HEXB, HEXIM1, HGS, HIBADH, HIBCH, HIC2, HID1, HINT1, HINT2, HIP1R, HK1, HK2, HMBS, HMGB2, HMGCL, HMGCS1, HMOX2, HNRNPA0, HNRNPA1, HNRNPA2B1, HNRNPAB, HNRNPC, HNRNPF, HNRNPH1, HNRNPH2, HNRNPL, HNRNPLL, HNRNPM, HNRNPU, HNRNPUL1, HNRNPUL2, HOOK1, HOOK2, HP1BP3, HPCAL1, HPRT1, HSD17B10, HSD17B12, HSD17B4, HSD17B7, HSD17B8, HSP90AA1, HSP90AB1, HSP90B1, HSPA13, HSPA14, HSPA2, HSPA4, HSPA4L, HSPA5, HSPA8, HSPA9, HSPH1, HTATIP2, HTRA2, HUWE1, HYOU1, IAH1, IARS2, ICAM1, IDE, IDH1, IDH2, IDH3A, IDH3G, IFI30, IGF2BP2, IGF2R, IGSF3, IGSF8, IK, IKBKG, IL1RN, ILF2, ILF3, ILK, ILKAP, IMP3, IMP4, IMPA1, IMPDH2, INCENP, INF2, INTS1, INTS10, INTS11, INTS13, IPO4, IPO5, IPO7, IPO9, IQGAP1, IQGAP2, IRF2BP1, IRF2BP2, ISCA2, ISCU, ISOC1, IST1, ISYNA1, ITGA2, ITGA3, ITGA6, ITGAV, ITGB1, ITPA, ITPR3, ITPRID2, IVD, IWS1, JUP, KARS1, KDM1A, KDM2A, KDM3B, KEAP1, KHDRBS1, KHSRP, KIAA1217, KIF11, KIF13B, KIF23, KIF2A, KIF4A, KIF5B, KPNA2, KPNA3, KPNA4, KPNA6, KPNB1, KRT8, KTN1, L2HGDH, LACTB2, LAD1, LAMP1, LAMP2, LAMTOR1, LAMTOR2, LAP3, LARP1, LARP4, LARP4B, LARP7, LARS1, LARS2, LAS1L, LASP1, LDHD, LDLR, LEO1, LGALS2, LGALS3BP, LGALS4, LGALS9, LIAS, LIG1, LIG3, LIMA1, LIMK2, LIMS1, LIN7C, LLGL1, LLGL2, LLPH, LMAN1, LMAN2, LMNA, LMNB2, LNPEP, LONP1, LOXL4, LPP, LRBA, LRCH1, LRCH3, LRPAP1, LRPPRC, LRRC1, LRRC40, LRRC47, LSG1, LSM14A, LSM14B, LSR, LSS, LTA4H, LUC7L, LUC7L2, LUC7L3, LY6S, LYAR, LYPLA1, LYPLA2, M6PR, MACROD1, MACROH2A1, MAD1L1, MAD2L1, MAEA, MAGI3, MAK16, MAL2, MAN1A2, MAN2A1, MAN2B1, MAN2B2, MANBA, MANF, MAOA, MAP1S, MAP2K1, MAP2K3, MAP2K4, MAP4, MAPK1, MAPK3, MAPRE1, MARK2, MARS2, MAT2A, MAT2B, MATR3, MAVS, MBD1, MBD2, MCAT, MCCC1, MCCC2, MCM2, MCM3, MCM4, MCM5, MCM6, MCM7, MCMBP, MCU, MDH1, ME1, MECR, MED10, MEMO1, MESD, MET, METAP1, METAP2, MFGE8, MFN1, MIA2, MICALL2, MICOS13, MICU1, MICU2, MIF, MINDY1, MIPEP, MISP, MKRN2, MLEC, MMAB, MMUT, MOB4, MOCS1, MOV10, MPHOSPH10, MPP1, MPST, MRE11, MRI1, MRPL11, MRPL13, MRPL14, MRPL15, MRPL17, MRPL18, MRPL21, MRPL22, MRPL23, MRPL27, MRPL28, MRPL38, MRPL39, MRPL4, MRPL40, MRPL43, MRPL44, MRPL46, MRPL49, MRPL50, MRPL53, MRPL58, MRPL9, MRPS10, MRPS16, MRPS18B, MRPS21, MRPS22, MRPS23, MRPS26, MRPS27, MRPS28, MRPS30, MRPS31, MRPS34, MRPS35, MRPS6, MRPS7, MRPS9, MRTO4, MSH2, MSH6, MSI2, MSN, MSTO1, MT-CO2, MTA2, MTAP, MTCH2, MTCL1, MTDH, MTG1, MTHFD2, MTOR, MTPN, MTREX, MTX2, MUC1, MUC13, MVD, MYBBP1A, MYCBP, MYCBP2, MYDGF, MYG1, MYH14, MYH9, MYL6, MYLK, MYO18A, MYO1B, MYO1C, MYO1D, MYO1E, MYO5A, MYO5B, MYO7B, MYOF, NAA15, NAA25, NAA50, NAAA, NACA, NADK2, NAE1, NAGA, NAMPT, NAP1L1, NAP1L4, NAPA, NAPG, NARS1, NASP, NAT10, NAXD, NAXE, NCAPD2, NCAPH, NCBP1, NCBP2, NCK1, NCK2, NCKAP1, NCLN, NCSTN, NDRG1, NDRG3, NDUFA10, NDUFA12, NDUFA13, NDUFA2, NDUFA3, NDUFA5, NDUFA6, NDUFA7, NDUFA8, NDUFA9, NDUFAF2, NDUFAF3, NDUFAF7, NDUFB10, NDUFB11, NDUFB3, NDUFB4, NDUFB7, NDUFB8, NDUFB9, NDUFC2, NDUFS1, NDUFS2, NDUFS3, NDUFS4, NDUFS5, NDUFS6, NDUFS7, NDUFS8, NDUFV1, NDUFV2, NECTIN2, NEDD4, NEDD4L, NEK7, NELFB, NELFE, NENF, NEU1, NFKB1, NFKB2, NFS1, NFU1, NGLY1, NHERF1, NHLRC2, NHLRC3, NHSL3, NIBAN1, NIBAN2, NIF3L1, NIFK, NIP7, NIPSNAP1, NIPSNAP3B, NIT1, NIT2, NLN, NMD3, NME3, NMT1, NMT2, NOA1, NOC2L, NOL10, NOL11, NOL6, NOMO1, NONO, NOP14, NOP16, NOTCH2, NPC2, NPEPL1, NPEPPS, NPLOC4, NPM1, NPNT, NPTN, NRDC, NSDHL, NSFL1C, NSUN2, NT5C, NT5C2, NT5C3A, NUBP2, NUCB1, NUCB2, NUCLEOLIN, NUDC, NUDCD1, NUDCD2, NUDT16L1, NUDT2, NUDT21, NUDT5, NUFIP2, NUMB, NUP155, NUP188, NUP214, NUP35, NUP50, NUP54, NUP58, NUP62, NUP88, NUP98, NVL, NXF1, OAS3, OASL, OAT, OCIAD1, OCIAD2, OGA, OGDH, OGFR, OGT, OLFM4, OPA1, OS9, OSBP, OSBPL9, OSTF1, OTUB1, OTUD4, OTUD6B, OXCT1, OXNAD1, OXSM, OXSR1, P4HA1, P4HA2, P4HB, PABPN1, PACSIN2, PACSIN3, PAF1, PAFAH1B1, PAFAH1B2, PAFAH1B3, PAICS, PAIP1, PAK1IP1, PAK2, PAK4, PALS1, PAOX, PAPOLA, PAPSS1, PARD6B, PARK7, PARN, PARP14, PARP2, PARP9, PATJ, PAWR, PBDC1, PBRM1, PCBP1, PCBP2, PCCA, PCCB, PCK2, PCM1, PCMT1, PCNA, PCNP, PCYOX1, PCYT1A, PCYT2, PDAP1, PDCD10, PDCD11, PDCD4, PDCD5, PDCD6, PDCD6IP, PDCL3, PDE12, PDHA1, PDHB, PDHX, PDIA3, PDIA4, PDIA5, PDK1, PDK3, PDLIM1, PDLIM2, PDLIM7, PDS5A, PDXDC1, PDZD11, PEA15, PEBP1, PECR, PEF1, PELO, PELP1, PEPD, PEX19, PFDN1, PFDN2, PFDN4, PFDN5, PFDN6, PFKL, PFKP, PGAM5, PGAP1, PGD, PGLS, PGM1, PGM2, PGM3, PGP, PGRMC1, PGRMC2, PHC2, PHF5A, PHF6, PI4K2A, PICALM, PIGS, PIH1D1, PIK3C2A, PIN1, PIP4K2C, PISD, PITPNA, PITRM1, PKLR, PKM, PKN1, PKN2, PKP3, PKP4, PLA2G4A, PLAA, PLAT, PLBD2, PLCB3, PLCD3, PLEC, PLEK2, PLEKHA2, PLEKHG3, PLIN3, PLK1, PLOD1, PLOD3, PLPBP, PLRG1, PLS1, PLS3, PLSCR1, PLXNB2, PML, PMPCA, PMPCB, PMVK, PNKP, PNN, PNP, PNPLA6, PNPT1, POF1B, POGLUT2, POGZ, POLD1, POLD2, POLDIP2, POLDIP3, POLR1A, POLR1B, POLR1C, POLR1E, POLR2A, POLR2B, POLR2C, POLR2E, POLR2G, POLR2H, POLR2L, POR, PPAT, PPFIBP1, PPIA, PPIB, PPIE, PPIF, PPIL1, PPIL4, PPIP5K2, PPL, PPM1G, PPME1, PPOX, PPP1CA, PPP1CB, PPP1CC, PPP1R12A, PPP1R1B, PPP1R7, PPP2CB, PPP2R1A, PPP2R2A, PPP2R5E, PPP3CA, PPP4R2, PPP5C, PPP6C, PPP6R3, PPWD1, PQBP1, PRDX2, PRDX3, PRDX4, PRDX5, PRDX6, PREP, PRKAA1, PRKAG1, PRKAR1A, PRKCA, PRKCD, PRKCI, PRKCSH, PRKRA, PRMT1, PROM1, PRPF19, PRPF3, PRPF31, PRPF38A, PRPF38B, PRPF4, PRPF40A, PRPF6, PRPF8, PRPSAP1, PRPSAP2, PRRC2C, PRUNE1, PRXL2A, PSAP, PSAT1, PSIP1, PSMA1, PSMA2, PSMA3, PSMA4, PSMA5, PSMA6, PSMA7, PSMB1, PSMB2, PSMB3, PSMB4, PSMB5, PSMB6, PSMB7, PSMC1, PSMC2, PSMC3, PSMC6, PSMD11, PSMD2, PSMD4, PSMD5, PSMD8, PSMD9, PSME1, PSME2, PSME3, PSMG1, PSPC1, PSPH, PTCD3, PTGES2, PTGES3, PTGFRN, PTGR1, PTGR3, PTGS1, PTMA, PTMS, PTPA, PTPN1, PTPN11, PTPN13, PTPN2, PTPN23, PTPRK, PTTG1IP, PUF60, PUM3, PURB, PUS1, PWP2, PXN, PYGB, QDPR, QKI, QRICH1, QRSL1, RAB10, RAB11B, RAB14, RAB18, RAB1A, RAB1B, RAB21, RAB25, RAB27B, RAB2A, RAB35, RAB3GAP1, RAB3GAP2, RAB4B, RAB5C, RAB6A, RAB7A, RAB8A, RABAC1, RABGAP1, RABGEF1, RABGGTA, RAC1, RACGAP1, RACK1, RAD21, RAD23B, RAD50, RAE1, RAI14, RANBP2, RANBP3, RANBP9, RANGAP1, RAP1B, RARS1, RARS2, RAVER1, RBBP4, RBBP7, RBM10, RBM12, RBM14, RBM17, RBM19, RBM22, RBM25, RBM39, RBM42, RBM47, RBM5, RBM7, RBM8A, RBMS1, RBMX, RBMXL1, RBP1, RBPJ, RBPMS, RBX1, RCC2, RCL1, RCN2, RCOR1, RDH11, RDX, REEP6, RELA, RFC1, RFC2, RFC4, RFC5, RFK, RFLNB, RHOA, RHOT1, RHPN2, RIDA, RIF1, RIOX1, RIOX2, RNF114, RNF213, RNH1, RNMT, RNPEP, RNPS1, ROCK1, ROCK2, ROMO1, RPA1, RPA2, RPE, RPF2, RPIA, RPL10, RPL13, RPL19, RPL27, RPL27A, RPL7L1, RPLP2, RPN1, RPN2, RPP25L, RPRD1A, RPRD1B, RPS6KA1, RPS6KA3, RRAGA, RRAS, RRAS2, RRBP1, RRM1, RRM2, RRP12, RRP15, RRP1B, RRP9, RRS1, RSL1D1, RSU1, RTCB, RTF1, RTN3, S100A10, S100A11, S100A14, SACK1E, SACK1H, SACM1L, SAE1, SAFB, SAMD9L, SAMHD1, SARNP, SART1, SART3, SBDS, SBF1, SCAMP3, SCFD1, SCLY, SCP2, SCPEP1, SCRIB, SCYL1, SDCBP, SDCBP2, SDF2L1, SDF4, SDHA, SDHB, SDR39U1, SEC11A, SEC13, SEC22B, SEC23B, SEC23IP, SEC31A, SELENBP1, SEMA4B, SERBP1, SERPINB5, SERPINB6, SET, SETD3, SF3A1, SF3A3, SF3B1, SF3B3, SF3B6, SFN, SFPQ, SFTPD, SFXN1, SFXN3, SGSM3, SGTA, SH2D4A, SH3BGRL, SH3BGRL3, SH3GL1, SH3GLB1, SH3GLB2, SH3KBP1, SHC1, SHOC2, SIGIRR, SIL1, SIN3A, SKIC8, SKP1, SLC12A2, SLC12A7, SLC1A5, SLC25A1, SLC25A10, SLC25A11, SLC25A12, SLC25A13, SLC25A24, SLC25A3, SLC25A4, SLC25A5, SLC26A2, SLC2A1, SLC35F3, SLC39A4, SLC3A2, SLC44A2, SLC44A4, SLC4A4, SLC4A7, SLC7A1, SLIRP, SLK, SLTM, SMAD4, SMAP1, SMARCA4, SMARCA5, SMARCB1, SMARCC1, SMARCC2, SMARCD2, SMARCE1, SMC1A, SMC2, SMC3, SMC4, SMC5, SMCHD1, SMNDC1, SMPD3, SMU1, SNAP23, SND1, SNRNP200, SNRNP40, SNRNP70, SNRPA, SNRPA1, SNRPB, SNRPC, SNRPD2, SNRPD3, SNRPE, SNRPG, SNTB2, SNU13, SNW1, SNX1, SNX12, SNX2, SNX27, SNX3, SNX4, SNX5, SNX6, SNX7, SNX9, SOD1, SOD2, SON, SORD, SORT1, SPAG9, SPCS2, SPECC1, SPIN1, SPINT1, SPR, SPRR1A, SPTBN1, SPTLC1, SPTLC2, SQLE, SQOR, SQSTM1, SRC, SRI, SRP54, SRP68, SRP72, SRP9, SRPRA, SRRM1, SRRM2, SRSF10, SRSF3, SRSF4, SRSF5, SRSF6, SRSF9, SSB, SSH3, SSR1, SSR3, SSR4, SSRP1, SSU72, ST13, ST14, ST3GAL6, STAG2, STAM, STAM2, STARD10, STAT3, STING1, STIP1, STK24, STK3, STMN1, STN1, STOM, STOML2, STRAP, STRIP1, STRN, STRN3, STT3A, STT3B, STUB1, STX12, STX4, STX7, STX8, STXBP2, STXBP3, SUB1, SUCLA2, SUCLG1, SUCLG2, SUGT1, SULT1C2, SUMF2, SUMO1, SUOX, SUPT5H, SUPT6H, SURF4, SURF6, SVIL, SYMPK, SYNE2, TACO1, TACSTD2, TAF10, TAGLN2, TALDO1, TAOK3, TAPBP, TARDBP, TARS1, TARS2, TBC1D15, TBCA, TBCB, TBL2, TBL3, TCEA1, TCERG1, TECR, TFIP11, TFRC, TGM2, THBS1, THOC1, THOC2, THOC5, THOP1, THRAP3, THUMPD1, THUMPD3, THYN1, TIAL1, TIGAR, TIMCC, TIMM13, TIMM44, TIMM50, TIMM8B, TIMM9, TJP2, TJP3, TKT, TLN1, TM9SF2, TM9SF3, TM9SF4, TMED10, TMED2, TMED4, TMED5, TMED9, TMEM11, TMEM33, TMEM63A, TMEM87A, TMF1, TMLHE, TMOD3, TMPO, TMPRSS4, TMX1, TNPO1, TNPO3, TOLLIP, TOM1, TOM1L1, TOM1L2, TOMM22, TOMM34, TOMM40, TOMM5, TOMM70, TOP2A, TOP2B, TOP3B, TOR3A, TP53BP1, TPI1, TPM4, TPP1, TPRN, TPT1, TRA2A, TRA2B, TRAP1, TRAPPC3, TRAPPC4, TRIM16, TRIM25, TRIM28, TRIM32, TRIM33, TRIOBP, TRIP10, TRIP12, TRMT1, TRMT10C, TRMT112, TRMT2A, TRMT6, TRNT1, TSEN34, TSFM, TSG101, TSLIG3B, TSN, TSNAX, TSPAN8, TSR1, TST, TTC38, TTLL12, TUBG1, TUT7, TWF1, TXLNA, TXN, TXNDC12, TXNDC17, TXNDC5, TXNDC9, TXNL1, TXNRD1, U2AF1, U2AF2, U2SURP, UACA, UAP1, UAP1L1, UBA1, UBA2, UBA3, UBA5, UBA6, UBAP2, UBE2G2, UBE2I, UBE2K, UBE2L3, UBE2M, UBE2N, UBE2O, UBE2V2, UBE2Z, UBE3A, UBE3C, UBE4A, UBE4B, UBL4A, UBQLN1, UBQLN2, UBQLN4, UBR4, UBR5, UBXN1, UCHL5, UEVLD, UFD1, UFL1, UFM1, UFSP2, UGDH, UGGT1, UGP2, UHRF1, UMPS, UNC119B, UNC45A, UPF1, UQCC2, UQCR11, UQCRB, UQCRC1, UQCRC2, UQCRFS1, UQCRH, UQCRQ, UROD, USO1, USP10, USP14, USP15, USP3, USP39, USP4, USP47, USP5, USP7, USP9X, UTP15, UTP18, UTP20, UTP4, UTP6, VAMP7, VAMP8, VAPA, VARS1, VARS2, VASP, VAT1, VBP1, VCL, VCP, VDAC1, VDAC2, VDAC3, VIL1, VILL, VMA22, VPS25, VPS26A, VPS26B, VPS29, VPS35, VPS41, VPS45, VPS4B, VPS51, VRK1, VRK3, VTA1, VWA5A, WAPL, WARS1, WASF2, WASL, WBP11, WBP2, WDR1, WDR11, WDR18, WDR26, WDR3, WDR37, WDR43, WDR46, WDR48, WDR5, WDR6, WDR74, WDR82, WNK1, WRNIP1, WTAP, XAB2, XPNPEP1, XPNPEP3, XPO7, XRCC1, XRCC5, XRCC6, XRN2, YAP1, YARS2, YBX1, YES1, YIPF4, YKT6, YME1L1, YPEL5, YTHDC1, YTHDF3, YWHAB, YWHAE, YWHAG, YWHAH, YWHAQ, YWHAZ, ZBTB7A, ZC3H11A, ZC3H14, ZC3H15, ZC3HAV1, ZC3HC1, ZCCHC8, ZDHHC13, ZFPL1, ZFR, ZMYM2, ZNF207, ZNF326, ZNF593, ZNF598, ZNF687, ZNF706, ZNRD2, ZPR1, ZRANB2
Column: mmc3.xlsx-Turnover_data-Gene_names

Genes (91): ACTG1, ADK, AHCY, AIMP2, AKR1B1, ALDH7A1, AMPD2, CKB, COL18A1, COPS3, DHFR, DKC1, EEF1A1, EEF1B2, EXOSC2, EXOSC7, GALE, H1-4, H1-5, H2AC16, H4C1, HDGF, HPDL, HTRA2, LGALS1, LGALS3, LMNB1, ME2, MYH10, NOMO1, NOP58, NUP43, NUP85, NUP93, NUTF2, PAOX, PFKM, PHGDH, PMM2, PPA1, PRMT5, PSAT1, PSMD13, PSMD3, PSMD6, PYCR2, RAN, RANBP1, RCC1, RIOX1, RPL12, RPL13A, RPL14, RPL18A, RPL22L1, RPL35, RPL35A, RPL37A, RPL7A, RPL9, RPLP0, RPLP1, RPS12, RPS15A, RPS2, RPS20, RPS21, RPS23, RPS24, RPS26, RPS28, RPS3, RPS4X, RPS7, RPS9, RPSA, S100A6, SEC13, SEC23A, SERPINH1, SFN, SNRPD1, TINAGL1, TUBA4A, TUBB, TUBB4B, TUBB6, UAP1L1, VIM, WDR12, WDR18
Column: mmc3.xlsx-Cell_doubling_corrections-Gene_names

Genes (599): ABCB7, ABI1, ACAA2, ACAD9, ACAT2, ACOT7, ACOT9, ACP6, ACSM3, ACTC1, ACTG1, ADH5, ADK, ADSL, AFG2A, AGO2, AHCY, AIFM1, AIMP1, AIMP2, AK2, AKR1A1, AKR1B1, AKR7A2, ALDH5A1, ALDH7A1, ALDH9A1, ALDOA, ALYREF, AMPD2, AMT, ANP32A, ANXA10, ANXA5, ANXA8, AP1B1, AP2A2, AP2S1, APEX1, APIP, APOO, APRT, ARGLU1, ARHGDIA, ARHGEF7, ARMC10, ASL, ASPH, ATIC, ATP5F1D, ATP5MG, ATP5PF, ATP5PO, BANF1, BCAT2, BDH1, BLMH, BLVRA, BOP1, BPHL, CAD, CALR, CAND1, CAP1, CAPN2, CAPNS1, CARM1, CASK, CBR4, CCDC134, CCDC93, CCT2, CCT3, CCT4, CCT5, CCT6A, CCT7, CHCHD3, CHORDC1, CISD1, CISD2, CISD3, CKB, CLEC16A, CLPP, CMPK1, CNDP2, CNPY4, COA7, COG2, COG3, COL18A1, COPS2, COPS3, COPS4, COPS6, COPS8, COPZ1, COX5B, CPNE1, CPSF1, CRYZ, CS, CTPS1, CUL5, CYB5R1, DARS1, DAZAP1, DCTPP1, DDX21, DDX39A, DECR1, DERA, DHFR, DHRS7B, DIS3, DKC1, DLD, DLST, DNAJB11, DNPH1, DTYMK, DYNC1LI1, ECHDC2, ECHS1, ECI1, EEF1A1, EEF1B2, EEF1E1, EEF1G, EEF2, EEFSEC, EFTUD2, EIF2B2, EIF3F, EIF3M, ELP1, EMC8, ENDOD1, ENO1, EPRS1, ESD, ETFDH, ETHE1, EXOSC2, EXOSC4, EXOSC6, EXOSC7, EXOSC8, EXOSC9, FAHD1, FARSA, FARSB, FASN, FASTKD4, FBL, FDXR, FECH, FH, FKBP2, FLNA, FNTA, FSCN1, GADD45GIP1, GALE, GALK1, GAPDH, GART, GCAT, GCSH, GLA, GLOD4, GLUD1, GMDS, GMPPB, GNL3, GOT2, GPD1L, GPD2, GPI, GPX2, GRHPR, GSN, GSTP1, GSTZ1, H1-0, H1-1, H1-3, H1-4, H1-5, H2AZ2, H4C1, HACD3, HARS1, HDGF, HIBADH, HIBCH, HINT1, HINT2, HMGA1, HMGA2, HMGB1, HMGB2, HNRNPA3, HPDL, HSPA4L, HSPD1, HSPE1, HTRA1, HTRA2, IARS1, IDH2, IDH3B, ILF2, IMPA1, IMPDH2, IPO9, JAG1, KIF21B, KPNB1, KRT8, LAD1, LAP3, LARP7, LBR, LDHA, LETM1, LGALS1, LGALS3, LGALS4, LMNB1, LMNB2, LRRC59, LSM2, LSM3, LSM5, LSM6, LSM8, LTA4H, LYAR, LYPLA2, LYRM4, MANF, MAOA, MAP1S, MCAT, MCCC1, MCEE, MCTS1, MCU, MDH2, ME2, MIX23, MOGS, MPI, MPST, MRI1, MRPL1, MRPL10, MRPL11, MRPL12, MRPL13, MRPL16, MRPL18, MRPL19, MRPL27, MRPL28, MRPL3, MRPL37, MRPL38, MRPL41, MRPL44, MRPL45, MRPL46, MRPL47, MRPS10, MRPS15, MRPS16, MRPS17, MRPS2, MRPS23, MRPS25, MRPS26, MRPS27, MRPS5, MRRF, MSN, MTAP, MTHFD1, MTHFD1L, MYBBP1A, MYH10, MYO5A, NAA25, NAT10, NAXD, NDC1, NDUFAF5, NDUFB4, NFU1, NHP2, NLE1, NME1, NMRAL1, NOMO1, NOP10, NOP56, NOP58, NPEPPS, NPM1, NSF, NT5C3B, NUCLEOLIN, NUDCD1, NUDT17, NUDT5, NUP107, NUP133, NUP155, NUP160, NUP37, NUP43, NUP54, NUP62, NUP85, NUP93, NUTF2, OGDH, OLA1, OPA3, OXCT1, OXNAD1, OXSR1, PA2G4, PABPC1, PABPC4, PAFAH1B3, PAOX, PCBD2, PCCB, PCYOX1, PCYOX1L, PDGFRB, PDHB, PDIA4, PDIA5, PDS5B, PELP1, PFAS, PFKM, PGAM1, PGD, PGK1, PGM1, PGP, PGS1, PHB1, PHB2, PHGDH, PHPT1, PITPNM1, PITRM1, PKLR, PKM, PLPBP, PMM2, PNP, PPA1, PPID, PPIL1, PPM1A, PPOX, PPP6C, PRDX2, PREB, PREP, PRMT1, PRMT5, PRPSAP1, PRRC1, PRUNE1, PSAT1, PSMA3, PSMA5, PSMB3, PSMB4, PSMB5, PSMB7, PSMC1, PSMC3, PSMC4, PSMC5, PSMC6, PSMD1, PSMD11, PSMD12, PSMD13, PSMD14, PSMD3, PSMD6, PSMD7, PSPH, PTRH2, PURA, PURB, PWP2, PYCR1, PYCR2, PYCR3, QDPR, QRSL1, RAB1B, RABGGTA, RACK1, RAN, RANBP1, RARS1, RBMX2, RBP2, RCC1, RDH13, REPS1, REXO2, RIDA, RNPEP, RPL10A, RPL11, RPL12, RPL13, RPL13A, RPL14, RPL15, RPL17, RPL18, RPL18A, RPL21, RPL22, RPL22L1, RPL23, RPL23A, RPL24, RPL26, RPL27A, RPL28, RPL3, RPL30, RPL31, RPL32, RPL34, RPL35, RPL35A, RPL36, RPL36A, RPL37A, RPL38, RPL4, RPL5, RPL6, RPL7, RPL7A, RPL8, RPL9, RPLP0, RPLP1, RPLP2, RPP30, RPP40, RPS10, RPS11, RPS12, RPS13, RPS14, RPS15A, RPS16, RPS17, RPS18, RPS19, RPS2, RPS20, RPS21, RPS23, RPS24, RPS25, RPS26, RPS27A, RPS28, RPS29, RPS3, RPS3A, RPS4X, RPS5, RPS6, RPS7, RPS8, RPS9, RPSA, RRP9, RSU1, RUVBL1, RUVBL2, S100A13, S100A6, SAMM50, SARS2, SCFD2, SDHB, SEC13, SEC23A, SEH1L, SEPHS1, SERPINB6, SET, SFN, SFXN1, SFXN3, SHMT1, SHMT2, SLC25A24, SLC25A4, SLC25A5, SLC9A1, SMS, SNRPD1, SNRPF, SNU13, SOD1, SOD2, SRM, SRRT, SRSF1, SRSF2, SRSF3, SRSF7, SSBP1, STOML2, SUCLG1, TARDBP, TARS1, TBC1D8B, TCOF1, TCP1, TDRD1, TFAM, THOC2, THOC5, THOC6, THOC7, THOP1, TIMCC, TINAGL1, TKT, TMED2, TMED9, TMEM11, TMPO, TNPO3, TOMM40, TPI1, TPP2, TPT1, TRA2A, TRA2B, TRAPPC13, TRIP13, TRNT1, TSFM, TSN, TTLL12, TUBA4A, TUBB, TUBB4B, TUBB6, TUFM, TXN, UAP1L1, UBA1, UBA5, UBE2N, UCHL3, UQCR10, USP5, VAPB, VCL, VDAC3, VIM, WARS2, WDR1, WDR12, WDR18, WDR77, XPNPEP1, XPO1, XPO7, YARS1, YARS2, YWHAB, YWHAE, YWHAZ, ZMPSTE24
Column: mmc3.xlsx-Long-lived_proteins_200h-Gene_names

Genes (424): ABHD6, ABI1, ACTG1, ACTL6A, ACTN4, ADNP, AHCYL1, AIP, ANAPC1, ANXA2, AP1B1, AP1G1, AP1M1, AP2A1, AP2A2, AP2B1, AP2M1, AP3B1, ARCN1, ARHGEF7, ASH2L, ATP2B1, BCL2L1, BIN1, BIRC6, BOP1, CANX, CASK, CASP8, CCT2, CCT3, CCT4, CCT5, CCT6A, CCT7, CCT8, CD2AP, CD44, CDC16, CDC42, CDH1, CDK1, CDK9, CEBPZ, CHD4, CKB, CLTC, CNOT1, CNPY3, COPA, COPB1, COPB2, COPE, COPG1, COPS2, COPS4, COPS6, COPS7A, COPS8, COPZ1, COX4I1, COX5A, COX5B, COX6B1, COX6C, COX7A2, COX7C, COXFA4, CRK, CRKL, CSK, CSNK2A1, CSNK2A2, CSNK2B, CTBP1, CTBP2, CTNNA1, CTNNB1, CUL1, CUL3, CXADR, CYFIP1, DCTN2, DDX1, DDX17, DDX18, DDX21, DDX27, DDX3X, DDX5, DDX56, DHX15, DHX36, DLG1, DNAJB11, DNM1L, DNMT1, DPYSL2, DRG1, DRG2, EBNA1BP2, ECSIT, EED, EEF1G, EFNB1, EHD1, EHD4, EHMT2, EIF3B, ELAVL1, EPHA2, EPS15, EPS8, EXOSC10, EXOSC5, EZR, FBL, FKBP5, FLNA, FTSJ3, GATAD2B, GFER, GIPC1, GNAI2, GNAQ, GNB1, GPS1, GRB2, GSN, GTPBP4, GUSB, HDAC1, HDAC2, HMGB1, HNRNPAB, HNRNPF, HNRNPH1, HNRNPM, HSP90AA1, HSP90AB1, HSP90B1, HSPA2, HSPA5, HSPA8, HSPH1, HYOU1, IKBKG, ILK, IQGAP1, ISCU, ITGA3, ITGAV, ITGB1, JUP, KDM1A, KEAP1, KHDRBS1, KHSRP, KIF5B, KPNB1, LAMTOR1, LAMTOR2, LIG1, LIMS1, LIN7C, LLGL1, LMNA, MAP2K1, MAPK1, MAPK3, MAPRE1, MAVS, MBD2, MCM2, MCM3, MCM4, MCM5, MCM6, MCM7, MOB4, MRTO4, MSH2, MSH6, MT-CO2, MTA2, MTOR, MTX2, MYBBP1A, MYCBP2, MYH10, MYO1C, NASP, NCBP1, NCK1, NCKAP1, NDUFA10, NDUFA12, NDUFA13, NDUFA2, NDUFA3, NDUFA5, NDUFA6, NDUFA7, NDUFA8, NDUFA9, NDUFB10, NDUFB11, NDUFB3, NDUFB4, NDUFB7, NDUFB8, NDUFB9, NDUFS1, NDUFS2, NDUFS3, NDUFS4, NDUFS5, NDUFS6, NDUFS7, NDUFS8, NDUFV1, NDUFV2, NFKB1, NFS1, NGLY1, NHERF1, NIFK, NONO, NOP56, NOP58, NPLOC4, NPM1, NUCLEOLIN, NUMB, P4HA2, P4HB, PABPC1, PACSIN2, PARD6B, PCBD2, PCNA, PDCD10, PDCD6IP, PDGFRB, PDIA4, PDLIM1, PES1, PHB2, PIN1, PLEC, PLOD1, POLD1, POLD2, POLR2A, PPIB, PPP1CC, PPP2CB, PPP2R1A, PPP2R2A, PPP6C, PPP6R3, PRKAA1, PRKAG1, PRKCA, PRKCD, PRKCI, PRMT1, PROM1, PSMA1, PSMA2, PSMA3, PSMA4, PSMA5, PSMA6, PSMA7, PSMB1, PSMB2, PSMB3, PSMB4, PSMB5, PSMB6, PSMB7, PSPC1, PTGES3, PTPN11, PTPN13, PURA, PURB, PUS1, PXN, RAB8A, RAC1, RAD21, RAD23B, RBBP4, RBBP7, RBP1, RBPJ, RBX1, RCOR1, RDX, RELA, RFC1, RFC2, RFC4, RHOA, ROCK2, RPA1, RPA2, RPF2, RPL10, RPL10A, RPL11, RPL13, RPL13A, RPL14, RPL15, RPL18, RPL18A, RPL19, RPL21, RPL26, RPL3, RPL4, RPL5, RPL6, RPL7, RPL7A, RPL8, RPLP0, RPS3, RPS3A, RPS4X, RPS6, RPS6KA3, RPS8, RPS9, RRS1, RSL1D1, RTN3, S100A10, SCRIB, SDCBP, SDF2L1, SDHA, SDHB, SEC23A, SFPQ, SGTA, SH3KBP1, SHC1, SIN3A, SKP1, SMAD4, SMARCA4, SMARCA5, SMARCC1, SMARCC2, SMARCD2, SMARCE1, SMC1A, SMC3, SMC4, SNAP23, SNRPB, SNRPD3, SNTB2, SRC, STAT3, STRAP, STRIP1, STRN, STRN3, STX4, STX7, SUB1, SUCLA2, SUCLG1, SUCLG2, SUMO1, TARDBP, TCP1, THRAP3, TMED10, TOP1, TOP2A, TPP2, TRIM28, TRIM33, TSN, TSNAX, TUBB, UBE2L3, UBE2N, UGGT1, UQCR10, UQCR11, UQCRB, UQCRC1, UQCRC2, UQCRFS1, UQCRH, UQCRQ, USP10, VAMP7, VAMP8, VCL, VCP, VDAC1, VPS26A, VPS29, VPS35, WASF2, WASL, WDR11, WDR12, WTAP, XRCC5, XRCC6, YAP1, YBX1, YWHAQ, YWHAZ, ZC3H15
Column: mmc5.xlsx-CORUM_Assignment_-_Turnover-Gene_names

Paper: PMC11133751
